Paper: PMC7586670
Gene lists read by software from the paper's tables and supplementary files (Rummagene). Names were converted to human gene symbols, whatever the organism studied; row order is not kept.

Column: 13059_2020_2171_MOESM1_ESM.xlsx-Table_S2-Table_S2_List_of_editing_sites_predicted_to_regulate_host_gene_mRNA_abundance
Caption: EMT is known to be accompanied by substantial transcriptome remodeling [**1**]  Additional file 1: Table S1. Primary tumor samples used in this study. Cancer types and the corresponding numbers of categorized E and M tumor samples analyzed in this study. Table S2. List of editing sites predicted to regulate host gene mRNA abundance. Editing-expression associations were supported by consistent expression changes upon ADAR KD in at least one cell line. editlevel_est represents editing level regression coefficient; adj_edit_pvalue is the adjusted p-value of the coefficient. Table S3. List of primers and siRNAs used in this study
Genes (85): RNF24, CTSS, RPL27A, INSR, SLC25A16, KNOP1, SLC35F5, NOP14, ZNF587B, EIF2AK2, ACOX1, ARHGAP29, NPLOC4, PRKCSH, CPM, ZNF552, PAICS, PDLIM5, ZDHHC20, ERAP1, PSMB2, CCNYL1, TXNDC15, SERINC2, FLNA, RBBP9, RPL7L1, FAM20B, ALDH6A1, TMEM59, PXMP4, PPIA, PRKAR2A, MYO19, APOOL, TIAL1, APOL6, RPL37A, SERBP1, PCCB, APOL1, NIBAN1, TTC9C, NUP155, ZNF432, UBA1, ZSWIM1, HPN, MFSD12, H2AZ2, TIMM50, CEP104, FCF1, GFOD2, TMEM120B, IGFBP7, RIGI, VPS41, CERS2, STEEP1, IRAK4, RBM8A, CINP, EMC1, ZNF580, NBPF10, CYP20A1, PLBD2, ARRDC1, GGCX, MREG, F11R, IFT25, RDH13, SMPD4, LPP, NACA, ARPIN, MRTO4, H6PD, MDM4, TEKTIP1, TMT1A, RPS29, FOXRED2
